Gene lists read by software from the paper's tables and supplementary files (Rummagene). Names were converted to human gene symbols, whatever the organism studied; row order is not kept.

Genes (684): NOP56 S100A10 MTRR PALLD SNU13 NGDN SPOP MLLT11 NUCB2 LRP10 SLC51A PHKG2 PHF3 PLCD1 MMP11 RRP9 MMACHC RNF41 ROPN1L QPRT PDLIM2 PAGR1 SELP RWDD3 RPGR PHGDH MXRA7 KGD4 PLXNB2 TTN RGL1 UNKL MZB1 POU6F1 NT5C3A PAG1 PIWIL4 NOTCH1 PTPRK NSDHL NR2C2AP NSMCE2 PDXK RCL1 RNF207 SFR1 PCBP4 NDUFAF1 RFFL PHKB MTMR3 PIF1 RIPK3 PSMD3 UQCC2 RPL10 PTEN SRCAP RFXANK RPUSD1 STRN PPAN PDK1 PPP3CA NCF1 MYCBP2 PQBP1 KRTCAP2 P2RY10 NOL12 P2RY8 REXO2 PLAC8 PREB RAB11FIP4 NRAS NSUN2 PLXNC1 PGGT1B TMEM71 RGL2 MRI1 RHOC PIAS4 PLEKHO1 PMS2 PDP1 MRPL51 SERPINI1 SAP30 LGALS3 MTCP1 RAB40C PCBP3 MYO1E RCSD1 OAS3 POLE2 RABEPK MTHFD1L PPP4R2 PPT2 NEDD4L PGP PECR PGPEP1 TMEM263 RASGRF2 PARL SLC67A1 NDUFB1 MYDGF SEC16A MED19 RCN1 NUP93 PFDN5 NUDT3 PACSIN2 NUP54 N4BP2L1 RUFY3 PPP2R5C PSMA7 MRRF TNIP1 MICU3 MTA3 NFYB RPLP1 POLR2M RALGPS2 PLEKHA1 PCNA PRKX NUP205 NUDT5 POC5 NUDT17 NUP88 PEX7 NIT2 SPECC1 NDUFAF7 RAP1GAP2 PKP4 NTPCR NCOA7 UBL3 NDUFS8 PNPO SRD5A3 PTGR2 NMT2 NUBP1 MOAP1 LGALS3BP NDUFA6 SMARCD3 PECAM1 PGM2 PNPLA6 PPP2R3A UHMK1 RPLP0 PRKCD PIK3CG MSMO1 PDZD4 PFKFB3 SLC43A3 NUCB1 PNISR NFKBIE SAMSN1 NCAPH2 PNMA1 NRGN PDIA4 NLRP1 S100A6 PAICS TLR3 PPP2R5E PCSK7 PARP8 PXMP2 NCOA5 PPP1R10 SEC22B POLR2J2 PGD RNF141 NDUFS1 PIP4K2A PARK7 RAB25 PMM1 NDUFA13 PPM1L PRDM1 NRROS MTMR9 TNFAIP6 PHF19 PDRG1 NOP16 RIC8A MTHFD2 NCOR2 PDGFB PDE4DIP PIGW PEBP1 SEMA3B MRPL22 PIGH MYH9 NCAPG SLC39A11 RAB21 RFX3 NFIC TAP2 MRPL36 SLC40A1 NUBPL RAB2B QTRT2 NDC1 MSRB2 PIAS2 PSD PSMD1 TERF2IP PGAP1 NFKB1 INPP4B TUBG1 PKMYT1 PCBP1 PAPSS2 RAN PCMTD1 PRR29 PWP2 ZMYM6 SAP18 PSPH NAA20 MTHFD1 MRPL23 PATJ MRPS14 ORMDL1 RBL2 UBA3 PARP11 NUTF2 RPL7 RASGRP3 NQO1 NXT2 SSBP4 RPS6KA5 RBL1 MXD1 PHLPP1 PPBP PLEK OGDH RNF20 NFS1 PAFAH1B2 RAE1 TUSC2 SMARCA1 NFE2L2 PRNP SIVA1 MATR3 NAA38 SUFU RAD23B POLR3F RGS1 MTSS1 PUS7L RACK1 MRPS33 MAP3K6 PRKD3 SND1 NUF2 XAB2 NABP1 TAF13 WNT2B PSMG2 NCKIPSD PSMD13 PRICKLE3 RLN1 MX2 PRMT5 VDR PITRM1 RYR3 RMND5B OXR1 PDLIM5 NFKBIZ NME1 PHTF1 NOCT PTPN22 NDUFAF3 OST4 PINK1 PCGF6 PSMA4 PRKN RAB11A NOL8 PIP5K1A NSF RAB5B NUDC PET117 SLC35E2B RPL13 SFXN3 TRIP6 RGS2 MAD2L1 MBD2 PHF1 NECAP2 PLCB1 PRKCB POLA1 SGO1 TRIM32 MYO5A RAD9B PSMC4 POLR2H SCYL3 POLR2D NBEAL2 PCNX3 OTUD1 NRIP1 RPL3 NDFIP1 PRDX5 RASSF7 PRDM2 NSUN5 TET1 PERP SPINT1 OAS2 PAQR3 MT1E RARS2 SYNGR2 PDCD1 SPATA6L SMG1 PPP1R15B RHOA PKD1 PAN2 RNF123 NAA16 NOP53 PSMB9 NID1 PPP1R15A RSPRY1 PDCD6IP SFMBT2 NSD3 NAMPT ORAI2 MTERF2 NUSAP1 PPDPF RTCA SNRPD1 NPAT PFN2 MVD PFKM RAB8B POGLUT1 NDUFA7 LAP3 PDE6D TBC1D25 MTO1 SRC RRAGD NUDT19 PDCD1LG2 NDEL1 PTGS1 RBFA ORAI1 REPIN1 NDUFA8 NEMP1 PCNX1 PBX3 PFKFB2 PIK3R3 PHACTR4 PLAUR OCEL1 RPL34 RPAP3 PKIG NCOR1 PSMB3 NDUFS5 NLE1 PPP4R3B MYSM1 PDE5A RCC2 NIN RTN4 PIK3IP1 FUS RAB3GAP2 POLR1E RNF11 RPL12 NFIL3 NPM3 ETNK2 PBX2 OPA3 POLR2J RLF PER2 TGM1 SLC10A3 NLK NUDT4 PAFAH1B1 NSMCE1 PSTK ZNF268 RAB33B NT5DC2 PCCA PLS3 PLSCR1 NDUFC2 RASGRP1 RAP2B MRPL41 PARP12 PRELID3B PEAK1 TMCC1 PPP3CC SLA PEPD RFX5 PRRC1 SLC35B1 TRIM36 SP100 PXYLP1 NUP160 IFI44L PDE4D SELENOT RFT1 PAM PLAGL2 TMEM208 MAT2A PTPRO PSMD5 YIPF2 RNF19A OCRL ZNF468 PPM1B POLD2 RUFY1 PLIN2 NR3C2 ST6GAL1 SLC39A10 PLEKHH2 PSME1 MLEC NUDT21 SGF29 PYCARD NUDT18 PHF12 NFATC2IP RNF25 PEX3 POLDIP2 SLC12A7 PPP6R1 PLXDC2 PRR3 PDE1B MRPS22 MRPL11 PLPBP NECAP1 MTCH1 NDFIP2 SCAP WDTC1 PLPP5 MPRIP PHF23 P2RX7 PSMA2 PARVG RINL PLEKHG1 STAU2 OSTF1 PPP1R13B NGLY1 MAD2L1BP OPTN NOD1 SQOR RPS25 PLPP1 NCOA4 MICALL1 NR1D1 PLXNA1 PON2 SMG5 ZFP37 NXT1 USP9Y SLC39A8 NDRG4 PDIK1L PHC1 SECTM1 POMT2 RAB3IP MRPS12 SLC61A1 PLEKHM3 RNF157 NSUN4 RAD52 NOL7 LONP1 NUDT12 TFAP2E RETREG1 TPRG1 PDE7A PROSER2 POLG SLC30A1 PRUNE1 RPE REG4 NAT9 PSMD12 TEX14 RBPMS RIPK2 PDE3B PLP2 PSME4 PTBP1 PANK4 WDR4 PEX11A PHTF2 REC8 NIFK PELP1 THBS3 PLEKHB2 PTPN2 NUDCD3 NHLRC2 RUNX3 PDCD4 RREB1 NDUFS6 KPNA2 MTIF2 NOSIP NUP153 PGK1 RILPL1 PSME2 PCMTD2 PLCL1 PARVB LAMTOR5 NME2 NDUFB8 TPMT PIM1 SLC18A2 PLCXD2 PIK3R5 PEX12 OIP5 NXPE3 QSER1 SMAD1 NME3 PAQR8 MELK NAA50 PTGER4 PLEKHF1 MCM4 POLK PPP2R2B NAA30 PIGC PVR LGALS1 PLAGL1 NFAT5 OAZ1 RPL9 NDE1 NDUFB6 PDCD6 PGM2L1 ZNF169 OAS1 SCFD1 PGAP3 RPS28 PCSK5 SIPA1L2 METTL15 PDAP1 PTRH1 NEK8 PTPRJ PPP6C PRPF38A PARP1 MRPS11 RDH5 NOC4L PRDX2 PRCC MTOR RAB20 FBXO45 NISCH ST3GAL1 NLRX1 P2RX5 NUP98 OLA1 PRKCH MBP SEC14L1 NMI RAB30 PRMT2 THSD1 PCCB LYPLA2
Column: BLOODA_ADV-2025-015894-mmc3.xlsx-Gene_Sets-Unnamed_105

Genes (689): NUP205 OSTM1 PPT1 ST3GAL6 ZFPM1 RBSN VWA8 PDE8B SEPHS2 PTX3 MYOM2 RIF1 N4BP2L2 RASGEF1A SMPDL3A PSMD14 NECAP1 NIPSNAP1 PCYOX1 PBXIP1 QDPR SPOCK2 ZDHHC9 PRDM1 RDM1 PPM1F SLC29A2 PAIP2 MZB1 LAT2 NUP54 PSD3 POLR3H PLEC PIK3C2A RABAC1 SCMH1 NXF1 PFKFB3 NIPAL3 LAMTOR5 PTGER4 MTX2 PLAC8 PDE6D SELENOP PNPLA8 NFKBIE NFXL1 TSNARE1 TTYH2 SETD5 SYNJ2BP FBXW5 RAB3IP KGD4 STAB1 ODC1 MT1E RENBP NMI PHYHD1 PRDX2 P2RY10 VAMP1 PCBD1 PLCL2 PXYLP1 PDE4B SNTB2 NMB PRKDC PPP3CA NMNAT1 PID1 SSBP2 MANF QKI SLC25A4 PEX3 PSMA2 RCE1 MFNG PLS1 POLA2 RAD9A NPHP1 NSMCE1 MRTO4 PURA NENF PHGDH MRE11 ST8SIA1 PINX1 PHLDA3 NUCB2 PIK3IP1 NSDHL PSMB9 PEX11A PEX2 PAIP1 NOP56 SLAMF1 PLSCR3 XPOT PELO PQBP1 PPCDC NDC1 PLEKHA3 RUFY2 PMS2 PYCR2 PNPLA7 PHTF2 NR1D2 RBM15B MRPL33 POLH SLC37A3 MDFIC MGA P2RX4 NFKB1 NACA NIT2 PSMB10 PFKM S100B NOTCH1 SSR1 NUCB1 OTUD6B PPP3CB PYCR1 PRC1 RBM33 OSBPL8 PLCL1 SEH1L PLAUR RORA NDUFB9 RPL39L OSTF1 PCED1B PDLIM1 RFX7 SAT2 SNRNP35 SLC45A4 RPL12 PDZD2 NFE2 PARS2 RBMS2 WDR74 RNPS1 SLC25A45 OAS1 NMRAL1 PPWD1 RDH5 POU6F1 NOC3L PSMD3 RANBP10 PLPP1 PFDN1 NAAA PPT2 PIK3CD RAB11FIP4 TAF4 PARG R3HCC1L POLK RGS2 NUFIP1 PNPO PCSK1N PSMC6 NT5C3B NSMCE4A MGST2 PDE7A RPS29 TGFBR3 RASSF5 TOP1 NDUFA1 PSMG1 PTPN22 PARP14 NIF3L1 MRPL44 RGS1 REST POLR3D SPSB3 RNMT PIK3R1 RAB40B NUDT16L1 NDUFC1 SLCO3A1 NUS1 PIK3R3 LYSMD2 NFYC PIP5K1C MT2A PDZD8 NDUFA8 PRCP NUDT1 MICU1 MTHFD1L RPAP2 NOP53 PDPK1 RPL13A RNF157 SERBP1 NOB1 PINK1 MYCBP NRP2 POLR3GL OMG PRDM5 NDUFAF1 PFKFB2 NUDT6 MAN2A1 NT5E PPARD PARD6G NUDCD2 MIS18A NFYB PDK1 PIK3CG TSR3 NPAT PDE4D SHMT2 SLC1A4 PLCD1 RASGRP3 PDSS2 NAPRT RASGRP2 RAD51AP1 SLC5A5 PRKD2 PXMP2 PPAN PAF1 PSTK LPIN1 CATSPERH SLC11A2 OAS3 PRDX5 SC5D PPIE NAB1 MCTP2 PECAM1 PRPF19 NUDT9 MCM4 RABGAP1 PSPH G3BP2 POLR2I RASA3 PSENEN VIPR1 MTA3 PIM1 RRAGB MXD4 PELI1 RPL17 MTCP1 POGLUT1 RNF14 RSF1 MX1 RHNO1 PHYH PHF10 PIM2 PEX19 P2RX7 POLR3F RPN2 NRM NCAPH MRPL17 NDFIP2 NUCKS1 PADI2 RETREG1 PTTG1IP NDUFS3 PAWR LAPTM4A RPL37A UQCC3 STK40 RGS10 ZNF529 RCN2 NABP2 RPLP0 SPOUT1 NUDT4 SRSF5 PCGF3 PLBD2 POLG TSEN54 ZNF28 POMP SELENOF PPM1L RAB8B PPDPF PC SETD2 NTPCR OASL PAM ITM2B NR3C1 NGLY1 RNF125 TMEM63B TRIB2 NDEL1 ST3GAL2 RAB5A RAB19 PKP4 ZNF16 RAB38 SLC25A1 TIAL1 NGRN ZNF14 USP10 SH2B1 PON2 NUP37 PELI2 PDE12 PRPSAP1 RNF19A PPIL1 N4BP2L1 NUP210 MPP1 PRG4 RPE SLC9A5 POLR3E PIP4K2A PSTPIP2 PRKCH PROCR RUNX3 NUP88 PLEKHA5 NAA38 PTGS2 MYBL2 PI4K2A PIK3CA POGZ PDCD4 PABPN1 MBNL3 S100A11 PPFIA1 PPA1 NBDY SLC22A4 SH3PXD2A LXN PITPNC1 PRMT3 PKD2 SNRPC RASA4 PDCD1 RUNX1 PKIA TLR6 UBA6 SUSD1 PPP2R3C SRSF9 THUMPD2 PRDX4 PAK1 TMEM140 RFPL2 PLD2 PGAP1 RAB11FIP2 NEDD8 RAD51B SNTB1 RELL1 MMAA NIT1 PDCL NDUFAF6 RIDA NEK4 NUDT5 PTP4A1 PARP8 NSMCE2 MYL12B RPL13 PEA15 PDE4A N4BP3 PCNX3 SLC8B1 TMLHE NHP2 PWWP2B PPIP5K2 POLE2 LGALS9B KRTCAP2 PEX14 PLEK PGD NOCT MRPS16 PRPF38A PARK7 PASK ORC1 RFESD NOL11 TOGARAM1 PSIP1 ETS1 OGFR MXI1 MYBL1 PTGR2 ZNF2 SIT1 PLPP5 PRPS2 SPHK1 RNASEL PPFIBP2 SUSD6 POU2F1 RIPOR2 RGS5 NMUR1 PRUNE1 PAQR8 LGALS3 NDUFB8 PSKH1 RPL19 OXNAD1 RNF24 RNF213 POLD1 MAPK6 TENM1 PLCXD2 RAP1B RAB30 SLA NCOA7 SELENOW SERPINB2 NUMA1 MYORG MLLT3 NDUFAF7 MRPS7 TNFSF14 RAF1 NDRG1 NOG STAMBPL1 PSMA6 PTTG1 RRM2B RILPL2 OCIAD2 PGS1 NFATC3 PLCG2 SCN1B RAD21 THAP8 PIGV NLE1 PRKCB TTC12 PSEN1 NSFL1C RBM19 PTBP3 NLRX1 PSMB6 NHLRC3 NDUFAF3 UPK3BL1 PDCD7 PAXBP1 PDE8A PCBP1 PLXNA1 SELP OARD1 RPS6KA2 PI4KB NAA60 SARAF PARP16 ST6GAL1 SMIM10L1 RNFT2 RPF2 RPP21 PSMD11 S100A8 MRPL42 RBPJ PSAP PIGA RHOB SERPING1 PGRMC1 PLK3 PCLAF RGL2 ORC2 S1PR4 PCSK5 MTHFD1 RELB NR4A1 MIDN SNPH SLC30A6 ORC6 NQO2 PEAK1 PCK2 POLB SLC4A10 MTMR9 NEK6 OPTN PILRA TIGD2 PRKAB2 PHF13 PUM3 OSBPL5 PRKACA NAMPT NUP93 MTMR4 MRPL51 PMEPA1 PPARGC1B MCUB QPCTL PAX6 RGCC PNRC1 PHYKPL OXR1 PFKFB4 PAG1 NR2C2 NMRK1 PSME2 NRIP1 TYSND1 RNF167 RAP2B PPP1R15A RTL6 PSMA3 PHAX PARL PMAIP1 SON PCMTD1 UBL7 ZBTB45 NUP43 PCCB PACS1 PLRG1 PHC3 PPP4R3B SLC44A5 LIG1 RAB43 NCBP1 NDUFV2 RREB1 PHKB SATB1 PTCH1 RPL32 OGT RAC1 PDCD1LG2 SAR1B PSMF1 NLRC3 NOL9 STK32C PGM2 RALGPS2 PLXNC1 PIGL PHF1 PRR14L MPRIP PKP2 MRPL35 NOP14 PLEK2 NCAPH2 PHLDA1 NEURL4 NXT1 MYO1E RHOBTB3 TRABD NEU1 PFDN4 NECAP2 PSME1 MEOX1 OAS2 PTPMT1 TIMD4 PABPC4 RIPOR3 PAICS RPUSD4 SSH3 NANP NEDD4L RBM14 RAD17 PRNP RNF114 SERPINB9 PIAS1 NSUN4 NSMF PCNA WNT10B MRPL52 RASSF1 MIEN1 NTRK1 MRPS15 SH3BGRL OAT NXPE3 RNASE6 PHKA2
Column: BLOODA_ADV-2025-015894-mmc3.xlsx-Gene_Sets-Unnamed_106

Genes (675): SLC25A19 PTRHD1 PFDN2 PARD6B XBP1 PEX16 SLC38A1 MTHFD2 SEC11C PPM1D POR RAB1A RNF111 P4HB OASL PCMTD2 ORMDL2 SCARB2 NSUN5 THUMPD2 PTTG1 PRKCA POU2AF1 PSMA3 PER3 SCML1 NOP53 NUP210 SGK3 PCDH9 PDXDC1 NR4A2 PLCXD2 TLNRD1 TRIM13 PTGER2 PADI2 RBSN NUDT6 MLEC STRN WDR89 PRKAB1 PRKCD SERPINB9 MITD1 PTPRJ STARD3NL PLAC8 NOCT PELI2 MRPS12 PID1 TSC22D3 TNIK NSG1 NOP58 NOC2L PIBF1 NDC80 PSAP RASSF5 PHKB RETSAT RCAN2 MYL6B NXT1 RGCC MX2 NADK2 RBPJ MRPL58 RIC1 POLA2 NCEH1 SNUPN RPS6KA2 PCBP3 WDR25 NADK NRBF2 RSL24D1 TCAP MPC1 SAMD9L PEX2 RAPSN PILRA PLPP2 PLCG1 RPF2 PLCD3 NT5E SH3RF3 NDUFC2 NFE2L2 RASSF2 OTUD6B RYK PCYT1A PTEN PRG4 OSBPL11 ZBED2 PHIP NDUFAF1 RGS2 PCSK7 POU6F1 PSMB9 SEMA6C LARP1B PIP4P2 MFSD12 SLC30A4 NPC1 OSBPL9 PTPN13 SEPHS1 PECAM1 MTCH1 NELFE PIGS PTX3 PIGM PSMD9 VPS8 PHLPP2 PPM1B PADI4 PDK1 POLDIP3 PIK3CD PLSCR1 MYO1F NDRG3 SLC37A2 PGS1 RUVBL2 PCSK5 NAP1L1 FBXW9 RRP9 RPL19 PSMA5 PLEKHO1 RALA PHF20 OXSR1 SHMT2 PXN PI4K2A POLR3H PPP1R3B MTX2 OPA1 PTPRA NUDCD1 PCCB PDLIM7 NUCB2 SLC38A6 PELP1 TTL PDLIM1 PLEKHA1 PYGM RGS16 RASD1 RBM47 RAPGEF6 NSMCE1 NSMCE2 PANX1 SUZ12 TMEM33 PTK2B PJA1 SPI1 MSMO1 PFKP RTP4 PNPT1 RNF103 SLC35B1 RNPEP NOD2 PIP4K2A ZCCHC4 RASSF4 VAMP3 PLGRKT RELB RBL2 RNF26 SERPINA1 PDE7B PPP1R10 PFKFB2 NOL7 NDC1 USP12 NPEPL1 SMURF2 METRNL NSMF NEK2 ORAI1 PSMA1 PKIG RASGRF2 NT5C SLC41A2 NDUFA1 POLR2B PLXDC2 UPB1 PRPF39 RFLNB RBM4B SOCS1 PPP1CB PNPLA4 MTCH2 PTBP1 RYBP RCL1 PITPNB PEX7 NAT14 PHF3 RAB5A RHNO1 OTUB2 PSME1 PFKM RAB3IP PATJ RGL2 RBM14 SASH1 OAS3 PRUNE1 PIK3AP1 TLR8 ZNF384 PDE8A NEDD1 PPP1CC REEP5 TMEM11 TRMT13 LIMD1 SKP2 PINK1 RILPL2 PDAP1 PSMC3IP RIPK2 SIRT3 RASA3 SERPINH1 SCRN3 TAT MRPS16 PHF14 S1PR4 RASGRP3 ETV6 PCM1 PLA2G12A PTGFRN PRCP MDFIC PGM1 PGRMC1 PDCD1LG2 RAP1GDS1 PSMB2 S1PR1 RAD51D PARP14 RAI1 MTM1 PPIF PCMT1 RPS10 PRX MRPS18C STX6 SPTY2D1 RAI2 RPL36 PRKDC PCBP2 SLC20A1 NUP107 PLIN2 PRIM2 R3HDM1 S100A13 PXYLP1 RHOB SLC25A6 PSMA2 PKMYT1 RER1 RPS29 PIK3R5 PPP3CC MIEN1 MCM5 MRPL19 PPP1R12A SIM2 PYGL PDCL PDE1B PIK3IP1 NBR1 TNK1 S100P SPRYD7 RGS1 ORMDL1 RABEP1 TAF11 PWP1 PDIA3 QSOX1 OFD1 RMC1 PPIG PRKD3 NR1H3 RFC1 PCIF1 NDUFV1 TNFSF12 PPARGC1B PTPN1 PLXND1 PTP4A1 ST7 PQBP1 PIGB PAK1 PXMP2 POLR2A MYO5A PFKFB3 RNF169 NAB2 LACTB2 QPCTL ODC1 YPEL2 MLLT11 PPIL1 STAT3 NMT1 OST4 NDUFS6 PCBD2 RANBP10 TPK1 RPL27 POLR2D PGAM1 PRKCZ POLA1 RPLP1 PRNP PPL SLC22A5 OARD1 PTGS2 PSMB10 NIPSNAP3A PRPF31 PPIH SORL1 ZFP28 SEC61A2 SNAP23 SBF1 SVIL RNF207 SEMA4A RPS15A PGM2L1 SUMF1 PTPN20 PNO1 U2AF1 NUTF2 RGL4 NDUFB3 UNC50 RPN2 MT2A NUBP1 NIPSNAP1 SH2B1 PILRB NLRX1 PDGFB RMND1 PHC1 NCKAP1L RASGRP2 STOM NME7 NUMA1 NEK7 NRIP1 RAPGEF2 RBMS3 PPP6R2 NR3C1 NDUFA8 NBN PDE3B PHF21A LITAF NUDC RAN NMRK1 ODR4 PEA15 OAS2 NLRP6 PSMB7 NFATC1 MIGA1 PIK3CG PAG1 NUP43 PRR5L P2RX7 RAD1 NUP62 PCNA POLD1 MRPL23 SORBS3 PTDSS2 SH2D4A PPARD PTAFR MAP7D1 OSBPL3 PARD6G SH3BGRL2 NCAPH PRDM4 OGFRL1 NT5DC1 MYO1C RPL35A SLC47A1 TAP2 OGFOD2 NDUFA7 ZNF285 PPA1 RUNX2 PER1 PCCA RORC NDUFA13 PLA2G7 PICALM PSEN1 PHACTR2 PRCD RHOBTB3 STIM2 WASL NR1H2 PARP11 ORC4 MBD4 RPL22 PAXX MOGS RIOX1 SACS RLIM NFAT5 SCUBE3 GATC NAPSA PPIL6 RSAD2 UBE2D1 NGDN NUFIP1 NSD2 OCEL1 LIMD2 NAXE STK35 PNPO PRDX4 RDH5 PGD NFXL1 NUDCD2 MRPS10 PRKAA1 RASL11B MID2 PFDN5 PITPNC1 SPOUT1 ZNF354C PHTF1 SP2 SLC12A7 PPP4R2 KCNC4 PITRM1 PDE4B PDCD2L RNF175 RPA1 RELT TTI1 NR2C1 SBNO1 MXD4 PDCD4 PKIB TBCD SNRPA1 NEDD8 PDZD8 N4BP2L1 PHYH MCM10 SMPDL3A OPTN RAB19 PNPLA2 TAGAP TJP2 PLEKHB1 OXR1 METTL8 NR4A1 NFIA NDUFS4 NDUFB5 NOL8 PITPNM2 RGL1 PRDX3 NOB1 PURA TRAPPC6B PARP12 PTPN4 NHP2 SALL2 LYPLA2 RNF130 MYLIP RTN4IP1 PIGL PDLIM5 MRPL43 NUDT5 PHF23 RNF114 RNF19A NEDD4 PNKP PLS3 NUSAP1 POLR1D OTUD4 MTFR2 PDIA6 SLC39A9 STK33 STAMBP NETO2 PHGDH NUCKS1 RAB20 PRKCB PDIA5 PTCH1 NIFK POP1 NSMCE4A RLN2 PCTP PCID2 NOP2 PRELID3B PLK4 PTRH2 PLEK NPAT VAMP5 RETREG3 PSMG4 RPS6KA3 LIG1 ZNF583 PPOX PAFAH1B2 PSTK OLA1 MKI67 SLC6A8 PIK3CA PPM1K NPM1 POLG2 RAB2B OAS1 TMBIM1 NDRG1 MYH9 RPL34 POLB NOC3L ROGDI SLC25A28 MCAT PRKAR1B ST6GALNAC4 ORC6 SAT2 PBXIP1 SBNO2 ST8SIA1 RAP1B PDGFD PRPS2 NDUFS5 PLEKHG2 PRAF2 POU2F1 PIGQ N4BP3 RMDN3 PLXNC1 SCAMP2 SLC27A4 STARD3 POLG NR2F6 LGALS1 SERINC5 PELI1 OGG1 PPP1R14B PPM1L RBFA PACSIN1 PPIP5K1 NDUFB7 NIP7 NRGN NR4A3 TMEM102 TMEM154 PGAP1 RAE1 MSH6 SLC60A2
Column: BLOODA_ADV-2025-015894-mmc3.xlsx-Gene_Sets-Unnamed_107

Genes (678): NXT2 NPAT NIPSNAP1 SLC41A1 TENM1 PIAS1 SERPINB6 TCF4 TLR4 USP12 SELL PPP1R7 SUSD6 PARP12 PRRC1 RHD NUP62 PRKACA PDIA3 LGALS3 NUTF2 NOP10 RAB11FIP1 SEMA4D PTGS2 RASSF3 QPRT PSMD1 NUSAP1 PHF23 STOML1 PHLDA2 SDC4 NFATC2 SETMAR RECK PRNP ORC2 PPP4R3B PPP1R3B PDSS2 PFKFB2 PLEKHG3 PLK2 PTPRM RELL1 RSF1 NXT1 SVIP TCN2 PCBP2 PLEKHB2 PKP4 RRM2B NUP85 PAFAH1B1 NUP188 ORC5 SLC39A10 PEX10 TMEM237 RBM4B PLXNA2 FHL1 MAN2A1 STAT4 PUS1 RASSF2 SART1 RPLP2 MTHFD1L PGM1 PSMC4 PHB2 SCARB1 PLCD4 SLC26A1 SAMHD1 MTHFD2 NSUN6 SLC23A1 RHBDF2 QKI PYM1 PLEKHB1 STK33 OAZ2 PRC1 RPS10 OSTM1 PPP3CA NRBP1 NEFM RNF141 R3HDM2 SLAMF1 SHMT2 RNF135 MLH1 SCN8A MTFR2 TOR1B ZDHHC11 PDCD4 OXCT1 SOCS1 NDUFS7 SDR39U1 PFDN4 RASGRP2 RPL10A PCK2 LONRF3 NUDT1 NOP58 SFMBT1 PCYOX1L SMAD1 RIPK3 RBMX2 RC3H1 MSMO1 PHOSPHO2 PMEPA1 RPP21 POLM NUP133 WDR88 SKAP2 PATJ PPP2R5D NCAPG2 PICALM RNF213 ZNF34 PTPN13 STS TBC1D25 R3HDM1 RIMS3 PITPNM1 PGS1 RAB27A SLC35C1 NDUFB5 PWWP2B TNFRSF18 PELI2 PTEN COXFA4 RELT PLAUR SLC46A1 PIGX RAB3IP SMAD7 MAPRE2 PLPP5 PCLAF QDPR NEK8 PPME1 PMM1 NRDC SH3BGRL RPP14 RAB3GAP2 WDR90 RFX3 RBL2 PER1 PIK3AP1 PRDX4 PDCD10 NUDT15 PELI1 RIN1 NOTCH2 PMVK RPL14 RAD1 RHBDL1 SYN1 NIPAL3 NOA1 NCF4 PIK3C3 NETO2 RALGPS2 NREP PIK3CD CNOT12 RNF138 POU2F1 NPLOC4 ZHX3 PEX2 PTPN12 PSMD11 RPL27 PGD RPS27 PPP1R10 OMA1 SRSF7 RHOT1 RTEL1 POLE2 PHC3 NGLY1 TAP1 POMGNT1 RAB23 NUDC TARDBP NIFK PTER POLI LAMP2 NSD1 OGDH NXF1 PHYKPL SEC14L2 STAM SATB1 P2RX4 PABPC1 RBM14 TMX1 USP28 PDCD1 PSAT1 POLR2K SFT2D2 SOCS6 RGS16 NSUN2 NSUN5 EVL NKG7 PRKACB NAA38 PNMA1 SCMH1 PSMD14 PSMD6 RBSN PLEK SYT11 SARS2 PAXBP1 MOB1B NAT10 NEIL3 TMEM135 PCBD2 MYO5A PSME2 NDUFB7 RFX2 RFX7 NUDT2 VKORC1L1 PARP14 PDCD2L PROSER1 NBN MYCBP2 PACS2 PTK2B PDE8A NUP37 POP1 OGFOD3 PRDX1 NADSYN1 MGAT1 TIMP2 MNMIP1 PTGER4 PEMT PISD PHKG2 SLC27A2 PFKP TBC1D24 HEMK2 PSTPIP1 PSMD2 RAP2A PBDC1 TOP1 RMI1 RCL1 PLBD2 MXI1 PPIL3 PARP16 PLK3 PCED1B NRM NACC1 MKNK2 TBC1D22B MTERF2 PPM1B PTPN23 NUP54 PLEKHM3 PARP3 RCAN1 NOTCH1 MKI67 RANBP2 RCSD1 PFKM PITPNA OAS3 REM2 PIM1 PRKCE LMAN2 NCF2 PBXIP1 PLA2G15 POLD2 MRPS7 PLCD1 PSMA3 PSTPIP2 RPRD1B METTL13 PLEKHA2 PFKFB4 PXMP2 NUP50 SBF2 PDIA6 NR1D2 PEAK1 RABGGTA RHOF OCIAD1 MMACHC NKTR NFE2L2 PSPC1 PCIF1 PITPNM2 RASA3 PITHD1 POLA2 SLC44A1 PCCB SAR1A NCBP2 PIGB RAB4A PFN2 SAE1 STX3 SLC23A2 PAK1 NUF2 SLC3A1 PNPT1 RRAGD ORC4 NUP88 PRKAB2 PDE1B OTUD1 PAPOLA NAGA MRPS17 PILRB SNX2 PDE4B PSAP MT2A PPP4C LAYN TRPV1 PTP4A1 ZNF610 RACK1 RTL6 PDAP1 SEMA4F PHC2 WDHD1 PROK2 ZGRF1 OARD1 SCN1B NSUN4 SCAND1 NECAP2 PPA2 PINK1 TADA1 OTUD5 POLDIP2 OGFR NFIL3 NDUFB2 SLC1A2 NEK4 NMRK1 UBA3 PIN1 ORC1 RBCK1 POU5F2 SH3BP1 SMARCA4 RNF38 GCAT MECR OSBPL9 SBNO2 PTGES2 PHACTR4 LITAF NCOA6 NCOA7 PEBP1 RPS6KB2 MED20 SOS2 RCAN3 P2RX5 RAB12 PUS3 NEK7 RALA PYCR1 POLR1B NPC2 PSPH RPL7A SAMSN1 OSGIN2 NUDT16L1 NARS2 PSMB4 MLYCD RSRP1 SLF1 RGP1 PABPN1 MRPS14 PHKB NME6 PSEN2 PPP1R3F RPL24 PPP1R12B PPP6R1 NOLC1 NABP1 MTFR1 NAPSA SLC16A7 ZFP1 RGS1 NTPCR NR4A3 SPRED2 SCML1 MYO1E NOC3L NEMP1 PSPN MFSD1 TIPE2 PRMT5 PRPF3 PRUNE1 ORAI1 PLXND1 RIPK2 PMAIP1 NAT1 SCLY NDRG3 NKIRAS2 PHKA2 MT1E PBK MOGS RAB33B XRCC5 UST PDE6D SOX4 POLE PSEN1 PSME1 PDIA4 PLXNC1 NOP56 OIP5 OSBPL5 PTPRC PARP9 UBE2J1 PHPT1 PRR3 PKIG PLEKHA1 NUP214 RNF115 RPS18 NUDT22 MZB1 PLIN2 ORAI3 SHMT1 PCGF5 PTPRJ TPST1 PPP1R12A S1PR5 ZDHHC14 RALGPS1 PRDM2 RNF144B POLR3D NELL2 RRP9 RMND1 RPS6KA2 NSMCE3 RLIM PDZD8 NUP93 SNRPE NCAPG PLCG2 RAP1GDS1 MEOX1 SMARCB1 OSBPL2 PIK3CB SEMA4C SPRY1 RBPMS SIGIRR PIK3C2B PSMD4 TMEM63B PDIA5 PRPF8 NAMPT TRIM16 PROCR RPF2 PLAG1 SCYL3 OPA1 NEDD4L RNASEH2A PRMT2 PHF1 PSMD10 PREB NOSIP PLCL2 LDHA ZNF484 TC2N NSL1 PIK3R1 SLC16A3 PRR13 RAD51 UPRT PPIH MTHFD1 RPL22 PPP2R2D RMDN3 RRS1 PPP2R5A PEA15 WDR77 STX11 SLC39A7 PTPN18 USP39 PIK3IP1 MYBL2 PEX14 S100A12 POLR3B NSD3 PPP5C PHACTR1 OAS1 NUDT19 RAP1GAP2 RHOB RAB14 NDUFA2 TCERG1 REPIN1 NUP107 TUBB4B RCN1 PIK3CA NOL10 PIK3C2A PAFAH1B2 RMND5A PPIA NT5E PCMT1 TAGLN2 RFWD3 NHP2 SIRPG PCMTD1 PAM SRPK2 OAT NRIP1 PDCD2 PSTK PJA2 PNN PTMS PLEKHM1 POLG2 PHLDA1 RANBP6 PPM1K RPAP1 OTULIN MRPL23 NLE1 STX8 MIS18BP1 SGMS1 PNPO SOCS3 RNF166 PIK3R5 PFN1 SCAMP1 MRPL37 ZKSCAN3 SCAI PSMA5 PEX11B RNF11 PTPRA PRPS2 PHF3 ZBTB20 NCK1 PRDM1 RENBP PI4KB PLD4 RBPJ PRR11 RABGAP1L UBAP2 PSMB9 NFE2L3 NUCKS1 RBMX REG4 MYCBP SERPINB9 PARP11
Column: BLOODA_ADV-2025-015894-mmc3.xlsx-Gene_Sets-Unnamed_108

Genes (696): POMC NCAPH ZNF621 SAMD9L RTN1 SLC75A1 SHCBP1 SEC24A PBXIP1 MTMR9 POT1 TPD52 SSBP2 NIT2 RPL26 P2RX4 PRMT9 OPTN OCIAD1 P4HA1 OTUD7B RPP30 PIGM PEAK1 NDST1 ZNF532 PHF8 MX2 POLR1C POLR2M NBR1 PSPC1 PPAT TEP1 PIEZO1 NSFL1C PARP3 RELL1 PAN2 NFU1 REV1 NCAPG2 PDIA3 PRR14 RAB8B PHF20L1 PCK2 PHF7 SATB1 PCSK5 POLH TAF4 PITRM1 PLEKHO2 SASH1 PRKCB MYH9 SLC25A13 PDLIM1 PWWP2B NT5C2 RPS4X SFMBT2 PKN2 NSD3 NR2C1 RAB25 PIGZ PSMA6 PPP6R3 NMI TEC OSBPL3 PACS1 SLC35E2B STX2 PFDN2 MRPL28 PPP2R5E LGALS9B ZFYVE28 NUDT1 PPFIBP2 SUCO OPLAH PCBP2 SLC7A6OS OCEL1 PDLIM2 QRICH1 PARVG SERPINB1 PHF21A MKI67 RAB37 SDF4 SLC22A23 SCOC RECK NDUFAF4 SON RBM38 MTHFD2 PLXND1 RPS14 PCTP NUDT4 RARA PAGR1 RPL18 TRIM36 PSME1 SLC51A PARP1 RPP14 PPP1R8 EXOC7 RABAC1 NT5DC1 RNASE2 MICU2 SNX25 PRR5 POLR1B PRELID1 LRWD1 NUDT16L1 PSPH PGM1 PLCXD1 NUP98 SDCBP2 PTPN2 TM6SF1 STK38 VAPB NHP2 PSMD1 TBC1D16 NPM3 RNF123 RFK PRDX5 NCF1 SLC7A1 SLFNL1 PLCD1 PAK2 RCHY1 RNF135 PPCDC MTERF2 PHGDH RICTOR NEU1 SARS2 PHKG2 NSMAF LAMTOR5 TBC1D24 ORC6 NFE2L3 MPLKIP USP18 SLC7A3 PHRF1 PDXK RAB6A PHACTR2 PLXDC1 LMO4 PINK1 TGFBI PIAS1 PTCH1 PARP10 ZNF736 MELK RC3H1 PCED1B SLC36A4 NOP10 PLAGL1 TMEM109 PRAF2 RETREG1 RAD51B NSA2 TACC3 SERPINB2 SAYSD1 SRSF9 PRKAR2A PTPN22 SFXN1 PDP2 NCKIPSD PHLDA1 PSIP1 POU2F2 REEP6 RUNX3 TBC1D5 NABP1 PTCD3 PTPRM NUBP1 REG4 SOCS6 PSMG3 MRE11 PHLDB2 PTOV1 PRDM1 PTPN6 PRMT3 S100A4 PPIF SMG9 PPTC7 NISCH ZNF517 SIRPB1 PLSCR3 SLC8B1 POLE TMEM53 PPP1R12C RPS6KA1 ORMDL1 NDUFB9 TMEM156 RB1 PLEC PGAM1 LPIN1 PPP2CB POMGNT1 RMDN3 PPIL3 RAD51AP1 PRPF38B PPIE RPS6KB1 NPTX1 PHIP PSMD2 MT2A NRROS OGFOD1 PLEKHA5 PRKD3 PRKRA NCBP2 SH2D2A TCF7L2 RNF19B RARS2 RAB2B NELFCD SIK2 PIGC NTMT1 RNF125 NEK2 PTK6 RELT MLX PTX3 TNFSF10 OPN3 NCKAP1L SEC22C ORC5 RCBTB2 RAB29 PGGHG RNASE6 PSTPIP2 RUNX1 PLBD1 NFKBIB PKIG PITPNB RPS15A NDUFA7 RGS10 RPS11 PIM1 NDUFB3 NCK1 SLC25A10 NDUFV2 PKM TGDS PDGFD PRG4 NAPSA OXSR1 RPAP3 PFAS PSEN2 NCOR2 PKD1 SUCLG1 PGS1 NATD1 PIM2 PRCP MPG PLEKHB1 PTS NUP37 PPIL2 RAB11FIP3 RBM23 PPT1 OSBP RPS6KA2 TGFB3 NDUFA2 NUP93 RNF7 SPINK2 PLSCR1 PLEKHG4 PTPN12 S1PR1 RETREG2 PLEKHA3 OAS1 NAA10 NOP2 PAIP2 PHYH FASTKD4 NBN PCCA NSUN5 MPND RHOB NECTIN3 PHF13 TPM2 PLGRKT SPI1 ZNF467 PLAC8 PFN2 PLIN2 SELL TUBGCP3 NUP188 RNF114 RAB11FIP2 NIPA2 GGA2 MT1E NUP58 PTGER4 RILPL2 RNF138 NR1D1 RGS2 RCN1 RASA3 PBK SEC24C LIMS1 SCN8A MOGS OIP5 PRELID2 LPGAT1 RRAD PIAS2 NIPBL SRSF1 TC2N RAD17 PFKFB3 OAS2 POLA1 PLEK SLC25A51 SOCS3 PADI2 PDCD6 MYSM1 RABGGTA PRPF38A PSAP SCARB2 LGALSL PLXDC2 REEP5 PPP2R1B TSPAN2 ORC4 PSMD11 SELENOW ULK3 PAF1 ZNF48 RPL39 PURB PNRC1 SCD SENP2 UBE4B NOP16 PTCD2 SF3A2 PDE3B NUB1 NUP133 NT5E PDCD5 RARG PACSIN2 NUDT6 PNISR SPAG16 PIP5K1C PLCL2 NXF1 P2RY10 PERP NINJ1 NPDC1 QTRT2 TOR1AIP1 PDE8A POLR2H NUDCD1 OSGEPL1 PF4 PPP3CC ZNF510 SLC25A40 NSDHL PCLAF PISD NOP9 TNPO3 PEBP1 SGSH RIOK3 PARP6 OSBPL9 ORC1 MXD3 OSTF1 TOP2A PSEN1 RNF139 NEK6 PCID2 OSGIN2 PNKP OTUD4 PLCD3 PPM1D NDUFA8 PLCXD2 PAQR3 RPL17 MTMR4 PIP4K2C PUM1 VPS8 PCCB SLX4IP PIK3IP1 PRPS2 SYTL2 SEMA3G PIGU SLTM POLR2A PTDSS1 USP35 RAD23A PLXNC1 MVD NMD3 RNF10 P3H4 STXBP5 SEC31B RNF25 RAB23 NSD2 RIN3 TRIM45 PLAGL2 NAT1 PTDSS2 SEC61A2 WEE1 WDR86 PEX2 RNF44 PACRGL PSTPIP1 PTTG1IP PIK3R5 MRPL11 PI4K2A NSMF SCARB1 PTPRC ORC2 PA2G4 PHC2 POLR2E RNF43 FOS PSME4 UTP20 RHBDD2 NOMO1 REPIN1 PDE1B PCMTD1 PELI2 RTN4R RNPS1 PTRH1 PITHD1 RHOC SDAD1 NR2F6 PLEKHH1 SAMSN1 PARVB NFXL1 SPCS1 SOS2 PRR13 PARP14 NAA38 PITPNC1 RAB43 STON1 PPP1CC NFATC1 P2RX7 PHC3 SLC4A7 ORMDL2 SUB1 NGRN POGLUT1 RIN1 MBD2 SESTD1 NFIL3 PLCG1 PFN1 PYGB RAP1GDS1 PER1 PIP4K2A NTAN1 MEX3C MEMO1 NUP155 PLA2G15 PARD6G RFC1 PITPNM1 RC3H2 RING1 PRDX6 PIK3AP1 PLK2 PLS1 PDE7A SMARCD1 SHMT1 SEC14L1 POU2AF1 SMDT1 PON2 OSM PIGG NUP107 POGZ PRC1 POLR1E SHC1 OXCT1 PCSK1N PTPRK ZC3HC1 UBA6 PHB2 TMEM87B RTCA PGD POLR3GL RDH16 OAZ2 POM121 RRAS SELENOH PYCR3 NAMPT RAB40B POU6F1 RASGEF1A MAP7D1 ZMYM2 PMEPA1 PLEKHB2 PJA1 PMM2 TCTA PDZD11 WDR91 PARP11 RUVBL2 RTN4RL1 RIT1 MYC TIMM10B PTPA SORBS1 PPRC1 TMEM106B RAD9A RPL7 RCC1 ZBED6 QSOX1 RECQL PGM2L1 PHF10 PRDM2 PPA2 TANC1 SLC39A13 MRPS28 NPC1 PDK1 ZNF430 PSMD5 RALA RGS13 SH3BP5 RAB2A SIAH2 NOL3 RNF149 PDPR PIK3R1 PDCD4 RNF157 TCF4 OGFRL1 TAF9 WASF2 MRPL50 PDRG1 PLLP PTPMT1 PFKP ORMDL3 PPM1B PRKCD PSMB10 MRPL54 SRSF11 PRNP PIGF P2RY14 RBM39 PILRA PRKCZ PRDX2 PPP2R5C NPLOC4 RER1 RNF41 PTPRE SCCPDH RBM11 S100A8 PPP1R10 RAP2C SELENOT PCNA PRSS23 PPP2R3C MYCBP
Column: BLOODA_ADV-2025-015894-mmc3.xlsx-Gene_Sets-Unnamed_109

Genes (677): NGDN MYO1F SSBP3 RFX2 PKN2 RASSF2 RAD51B SAV1 OXLD1 PAQR4 PKIB PEX11B PIGV RALB PTCH1 PDCD5 PLOD3 RPL27A PPP1R3B ZNF655 SEC61G PPP6R2 NETO2 PURB OTUD5 TRAF6 PDIA5 SLC15A3 PPA1 MRPL15 SLC25A11 NUCB1 RIPOR2 RSU1 PAG1 PTGS2 RAB35 PIK3CD PSTPIP2 RALY RPL39L ZNF619 PSIP1 PARP12 PROK2 THBS3 PPM1A PDCD10 PIK3CB PLEK P2RX4 PRDM1 NIPBL RAB3D RAB1A ORC6 PSMB1 PRKAR1A PITPNC1 PTP4A1 OGFOD3 PRSS23 NUP210 OAS3 POLR3C SOWAHC PISD NUP205 NUBP1 SCPEP1 RGS2 PTBP2 OSGEP NUDT17 SC5D PSMD11 RECQL SH2B3 RAB27B NIP7 OST4 PPP4R2 QPCT PAK1 NGLY1 PWWP2A RPS6KB2 TMEM80 PROCR NCAPH RNF5 SUB1 SSBP4 PPP2R2A OTUD6B VIPR2 TRIP6 LYN RNLS RABAC1 RBM18 REPIN1 PBK NOP16 RGS1 POU6F1 RAB11FIP5 PSRC1 NSMCE1 RMND5B LYAR NBN NSD3 PUM3 RETREG1 RABIF SGF29 PGD RASGRP3 PIGX SEC22B NME6 MDFIC MYDGF RAD52 RPS15A MVB12A NUP153 POLR2I PRF1 WDR64 RGS10 RARS2 PPIB NDFIP2 PAQR3 PCCB NUDCD1 SERPINB2 PCYT1A PUS3 NUDT19 PPDPF MSI2 RASA3 OAT RAB36 NDUFA9 PTPN12 PFN2 PLPBP PKM RNF10 NUSAP1 PHF11 PLOD1 RABGAP1L RASGRP1 RAD54L PLPP1 PAFAH1B2 MTHFD1 TCEAL4 NUP160 PDCD1 PEAK1 OS9 PSPH MRPL34 RNF146 PPP1R21 RIN3 RETREG2 PNN RMDN3 PACS1 PIK3IP1 STXBP4 SPOP RAB5B OSBPL1A PKMYT1 PPM1K RBM6 SUN1 SMYD3 SURF2 SCCPDH TSKS PSAT1 RAB28 PSMB8 NUAK2 PPM1B SDHB OXCT1 REPS1 RPS10 SMPD2 NSD2 USP32 PARP9 PCBP1 SCD RAB33B PNO1 ZC3H13 MPEG1 PLEKHO2 TMCC3 SKA2 PORCN PPIP5K2 PPP1R13B P2RY10 PPIE PDZD11 RPS6KB1 RAB11FIP1 PLEKHG2 PPP1R16B PAM16 PTPN2 PKD2L2 PRAF2 STAT3 QSOX2 TNFSF13B LAT2 MITD1 TGOLN2 TBC1D4 SLA2 NR1H3 NCAPD2 ZCCHC12 NDUFB5 SMG8 OFD1 PRDX4 PPP3CC NSMF PPARGC1B PHKB PGS1 S100A6 PRPF4 NSDHL NUDT2 PAN3 TCTN2 RNF145 YIPF2 PLEKHB1 SCART1 REM2 ZNF432 TMEM229B RYR1 PAPSS1 PPP1R12A PDK1 PYHIN1 TMEM14C MAPRE2 RNF6 TUSC2 NFATC2 OSBPL3 PLEKHA1 PSMB6 SYNE2 PRKCSH PPP5C NRIP2 PFDN4 TBC1D22B SKI PBDC1 SNX6 SLC2A1 PPP1R15A MYC PHACTR4 SARAF NUMB USP42 NUDC PRG4 PRKCE LPAR5 PRR13 PYCR1 NFKB2 RFC3 RNF181 NME7 RASA2 PIAS3 SPC24 PITPNM2 SOS2 NTPCR SGK1 PHF1 NMNAT1 PMPCB RGL2 NT5DC3 PINK1 VCAM1 GIMAP8 POU2F2 PIK3C3 PNPT1 PLSCR1 SAP30 PKN1 SRGN NUP50 LRP10 SLC38A10 PDPR RSAD2 PLCB1 ORC5 VIPR1 PHTF2 PLS3 SMIM3 TATDN2 P2RY13 RABEPK MTERF2 EXOSC1 SATB1 NRAS TAGAP LITAF PLXNC1 PLAGL1 PJA2 SPAG7 PIK3R6 PCMTD1 RRAGC RAD18 POMP RENBP PPP1R15B RPL21 SECTM1 PFDN6 PRKCQ PACSIN1 ORAI2 SGSM3 PRKAB2 PCNX3 RAB24 RIPK2 PNPLA7 PVR SEL1L3 RNF144B PA2G4 RPL32 RNF19A RAPGEF6 PTPRJ PHRF1 RALGPS2 PTK2 NDUFS5 PDE4B RSRP1 OSGIN2 PXYLP1 NAGLU RNF19B MIF SETD5 PAF1 TBCK PHLDA1 SH3GLB1 NIT2 PRADC1 NPC1 PECR PJA1 PPCS PSTK POLR2J SPICE1 MRPL22 RILPL2 PPARA MPST PPIL1 POLA2 PAPOLA PPWD1 ZNF529 RPIA TPMT NFE2 PTRH2 PTPN22 PLXND1 RCL1 RTN3 UBL3 PLAC8 PDZD8 PAICS LPIN1 P2RY14 PEX26 RBM17 PRDM10 SFT2D2 MPP1 RNF41 POLM SCARB1 R3HDM2 ST3GAL1 RHBDD1 PLEKHO1 RMI1 PDCD2L OPA3 MRPL18 PINLYP TBC1D2B NOL7 SMIM7 POLR1A RXRA PIM2 SLC41A2 ZNF799 SLC46A3 NCF2 PMAIP1 PIK3R5 RPS14 PIAS1 THUMPD1 ZNF544 TP53I13 POU2F1 RNF220 RARA UBE2D1 SENP7 PDLIM7 RNF38 PPP1R14B NAT9 TGFBI NQO1 TMOD1 S100A9 WWC1 SNRNP27 SNX9 NOLC1 SLA RNF11 SELP RHOQ PLEKHH2 PDCD4 PLXNB2 PAN2 PYGM PYGO2 NDUFA10 NXT2 SLTM NSF SLC25A3 SERP1 RPS6KA5 PLAUR SEC11C VRK3 TBC1D32 RABGAP1 SUCLG2 PRPF6 RCN1 RNF122 PHPT1 PRKD3 PCLAF VWA7 MTX2 PTS PLD2 SCAF11 PIKFYVE RALGAPB PLEKHM2 PSENEN PTGDR2 PDE3B RHOBTB2 CDC50B PHF20L1 NBEAL2 PIGS PARP8 PLCG2 SERPINB9 ZNF319 PARP4 ST6GALNAC4 RPN1 RWDD3 PLCD1 NDUFAB1 PIGB RECQL5 PLXDC1 NUMA1 RAP2B LIG1 PLAA G3BP2 PDLIM5 PFKM PXDN NCAPD3 LPAR6 PXN PELI2 P3H1 PTGER2 ZDHHC11 PHLDB2 NCOA7 SLC16A3 PIM1 PEX6 PLCXD2 TARS2 PCTP NEK4 MREG PPP2R5D POLE3 NT5C3B RUNX2 PTPRC NR1D2 PSPN RPL30 RABGGTB RALA RASGRP2 TMEM259 PPM1L NUP35 SLC12A2 PITPNM1 REX1BD PLBD1 POLQ NR3C1 RBBP5 PREX1 PLAT PAM PSMB2 SMG5 NUP62 SFXN2 SERPINE1 SLC38A9 PELI1 NMRK1 SLC38A1 RBM12 RPS6KA1 ZNF138 OAZ1 PSME4 PKIA PSMA3 PNPO SECISBP2 SORBS3 RNF113A SLC8B1 SERINC1 PCNX2 PES1 PIWIL2 PIK3CG PEX1 TBL2 ROPN1L SAYSD1 PDHB NDUFAF4 NRM NDUFB7 RTL8C PAFAH1B1 NDUFV2 TEX10 PDLIM2 PTP4A3 SMC1A REXO1 PRKCD POLR2E PIP5K1C TESMIN SERF2 TNFSF8 N4BP2 NDRG1 PIK3AP1 RBM33 P4HA1 SLC4A8 PHF13 PPT2 TBC1D20 NANS PEX2 PIP4P1 MRPS12 NFIL3 NDE1 PRKCA RSAD1 PDCD7 SLC35F2 MFHAS1 PEX13 SAMSN1 MTCH2 TCEAL9 ROM1 PCGF5 SLAMF1 NUDT1 ZNF23 NDUFAF3 PSMC2 PPP1R16A SEMA6C PTGER4 TFDP1 PLD4 NUP43 RC3H2 PLCL2 PTDSS2 PDRG1 PDE9A PILRB SFXN4 NMI PLK2 MYCBP ZNF565 RIPOR3 SEMA4F SERPINE2 RAC2 OSBPL9
Column: BLOODA_ADV-2025-015894-mmc3.xlsx-Gene_Sets-Unnamed_110

Paper: PMC12305223 (part 17 of 27)
